Source: Rummagene, which extracts columns of genes from supplementary tables. Genes are given as human symbols even where the study used another organism, and not in the table's order.

Genes (306): PARP6, TRMT61A, PLK5, RNF41, ARK2C, GPR176, ALG8, DDRGK1, CENPN, SLC39A9, GUCY1A2, ZNF567, CYGB, RET, FXYD6, NTRK3, CCDC91, SRXN1, POLE, CCDC157, RASGEF1A, SS18L1, FKBP11, GLT1D1, MPPED1, CDKL1, GID8, VTI1A, ENTREP2, TMUB2, PGAM5, NPTN, CDC25B, KIF23, CACNB1, PTPRT, CDK17, TRHDE, FGF13, PTPN3, UBE2O, NIPA2, GRK2, STIP1, TCF25, EIF3A, SNAP25, DBNDD1, TIMM50, GALNT16, PTPRR, XPNPEP1, DDX10, PARN, CYP26A1, TCP11L1, CACNA1F, PRIM1, BRD3OS, BRMS1L, FAM171A1, HAPSTR1, TOM1, B4GAT1, ZNF223, FAM24B, KCNG2, ARMC6, NLE1, LRRC10B, CACNA1C, XBP1, MYBBP1A, KLHL42, STIM1, CTSF, SPPL3, NELL1, ST13, KRT86, NKRF, PARVB, CHAF1B, CHODL, ZNF181, PPIP5K1, CDKN2D, SAFB, ITPKA, UNC119B, BTBD6, MLX, STMN3, DISP2, SLC2A11, NRXN2, TFAM, AP3B2, GNAO1, MEGF8, CPNE7, CHGA, CACNA1A, FASN, MAPK6, BORCS8, KLHL1, VWA8, PCCA, CCT8, MSL3, DDA1, NXPH3, CCNF, LRRK2, HCN2, MAP2K4, EEF2K, SUMO3, CYP46A1, FAM174B, TOM1L2, DRD2, SV2B, CRK, HDIP1, GNAL, EXOC6, PPP2R5B, ZNF584, SPTY2D1, TUBA8, U2AF1, ABCC8, ANKRD29, ECSIT, CCR10, GSG1L, OLFM4, NCBP1, TTC7B, ZNF410, RIMS4, SLC39A6, WDR74, BLOC1S3, TM2D3, LRP3, SYN1, BEGAIN, CA7, NETO2, CILP2, RAB15, VPS51, OPCML, KCNJ4, TJP3, TEF, PRKCG, HSD11B1L, OPTN, GCAT, AKAP8, TSPYL2, CAPRIN1, CACNA1H, FXYD2, SPATS2, GDPGP1, CNFN, VSTM2B, NRIP3, PEAK1, ADARB1, FTO, PNMA3, GART, BBIP1, ARG2, AGAP4, BMP4, SIRAL2, NOL6, VAMP1, GCHFR, PTGR3, PHOSPHO1, SPOP, MARK4, RGS9, KCNMA1, NFE2L1, ASIC2, PSMD3, PLEKHA5, SLN, SELENOV, VAC14, AKAP1, STRBP, HS3ST2, WSB2, KCNA4, MYADM, ANKRD54, TRAPPC2, PWWP3A, ACACA, SUPT16H, MAP2K5, TCEA2, ABHD12B, TTC9B, SH3KBP1, MTFMT, MC1R, FLOT2, UBASH3B, ITFG2, CDH3, HACD1, AHSA1, GNAS, NRIP2, PPM1F, ATP6V0C, TMEFF1, DCTN5, LRRC49, SLIT1, LMO7, DLGAP4, SYT15, ALKBH5, DNAJC28, XPNPEP2, CELF5, ELOVL3, DOLK, SLC23A2, GRIA4, ARHGEF9, ESRRB, CDK16, FOXK2, HUNK, RNMT, HPS4, SPIN3, CCDC188, ELL, PKNOX2, SPHK2, MPZL3, CRY2, BAIAP3, ZNF267, ZNF878, CHRNA3, USP2, SLC35A2, HEMK2, PIP4K2C, PRPSAP1, COX10, DPF1, IFFO1, MAP2K1, KREMEN2, USP22, MTMR4, VPREB3, HTR2C, MESP1, CDH13, MARCHF9, AMN, CALHM1, USP20, EIF4ENIF1, PTGES2, HAPLN4, ASMTL, MAP3K9, ERICH6B, IGLON5, ADAM11, ARHGAP28, MFSD11, ADGRB1, GRIK5, FAM110A, ARSG, FAM180B, SMNDC1, SUGT1, PTGIS, CSTF2T, EFNB3, MDGA2, CUX2, MLST8, LRFN5, KLF16, FAM168A
Column: elife-70779-fig8-data2.xlsx-Raw_enrichment_results-Unnamed_439
Caption: of the adjusted p-value of each term. See also Figure 8—source data 1 and **Figure 8—source data 2**  Enrichment results of the genes in the consensus module (colored ‘turquoise’)

Genes (316): PSD, SBK1, RRP1B, BUB1B, NECAB2, ARF3, RNF215, PDPK1, PJA1, DOC2B, PLPPR1, BAG5, ANO5, C12orf43, POLR3A, PTPA, ANKS1B, SDR9C7, EIF5, UPB1, RAPGEFL1, ZNF239, ADISSP, ALOX15, C15orf61, UNC119, CACNG5, MINDY3, MIS18A, PDCD7, ARHGAP44, AP2B1, PITPNB, SULT4A1, AMFR, FANCM, PIM2, FXYD6, FBXO33, HSPA14, RASGRF1, B4GALNT1, SPPL3, GIT1, GPRIN2, SRSF6, LONP1, ZNF14, MOCOS, DGCR6, DHPS, DDX25, RTL6, TMTC1, CALB2, HECTD4, CKMT1B, PGAM5, CSNK1G2, MGAT5B, FRAT1, ELMOD1, ZNF829, BCL2L10, CDCA5, POLRMT, TEDC2, SLC2A11, USP11, KLF16, TADA2A, ANKLE2, PTPRM, VPS35, TM6SF2, MAP4K2, LRRC49, DNAJC5, CSTF3, MRM1, STAC2, CYP26A1, GPI, DEDD2, SACK1G, DNAJA4, SLC66A2, NEURL1, TBC1D25, FRMPD4, RRAD, MFSD11, NSMCE3, FLRT2, PHKB, TIAM1, ZFR2, DKK1, NXPH3, HOMER2, CYGB, RPS6KA5, NOMO1, CDR2, B4GALT5, LSM14B, MSANTD4, THY1, CMIP, TUBGCP5, IPO7, DCAF4, DGKH, NDRG3, ST8SIA5, UNC45A, TPSB2, TMEM132D, SPOP, BMP2, SLITRK4, RAB6A, CYP27B1, PTPN20, RWDD2B, AMER1, CHRM1, SPATA2L, MPPE1, THAP10, ATL1, TMEM132E, ZNF610, ZNF69, MTMR4, PHLDB3, ANKRD13D, WDR76, ERCC2, TXNDC16, NANS, RBM23, CSNK1D, GRIN2A, TMEM25, USP35, FKBP4, PRKCG, KCNH3, OLFM4, PTPN5, KREMEN1, DUSP5, TAOK3, SLC43A2, WNK3, TANGO6, PROSER3, EFTUD2, MPPED2, NRIP2, PKMYT1, DET1, EEF1A2, SIM2, SCN4B, SIAH3, TVP23B, HPRT1, POLR3E, NCAN, GTSE1, GTPBP3, HRH3, RBFA, MOAP1, GLRA2, CRIP2, SYT7, C10orf88, RASD2, VPS26B, STAM, KNSTRN, JOSD1, RAB37, PGS1, SEPTIN6, MAPK8IP1, TMEM59L, SLX9, CNTNAP1, TMEM97, APC2, SCRT2, ZNHIT2, IRF2BPL, RMC1, ANKRD54, MARK4, RDH11, RSPO4, RTN4R, DHRS13, HS3ST3B1, FGF14, SPINT2, DACH1, TTC39C, CELF6, BCR, HUNK, CMAS, RRM1, LRRC28, CD276, ATXN7L3, CNFN, JMJD6, DYRK1B, VPS39, RHNO1, WIZ, KCNK4, KRT81, LOC102724594, ZNF519, PVR, GPHN, ZSWIM4, HSD11B1L, FZR1, USP31, CARM1, ATXN7L3B, NRXN3, GPR107, PCBP3, SMNDC1, ECPAS, HCN4, ARC, ARHGDIG, STS, DESI1, PSMC4, SHOC2, ZW10, CORO2B, PPP1R3F, MESP2, KLHL1, JHY, PANK2, ITGA3, PGP, C1QTNF4, UNKL, ZNF774, KCNC1, C19orf12, ZNF132, PLD3, RPA1, UBE2Z, EML1, SLC5A3, ST8SIA2, FAABTP, ANKRD52, IFFO1, ALKBH5, YWHAH, RTL1, CHP2, TUBB3, SLC35F2, CA11, TBCD, FAM161B, DNM1, SLC25A42, ARHGAP20, PRSS3, PPM1E, ITFG1, YWHAB, SPTBN2, PDHX, PTHLH, PHYHIPL, RASGEF1A, RHOV, MYCBP2, WDR5, KLHL13, PIANP, PLEKHD1, KCNAB3, GRK5, DENND1A, ISM1, RETREG3, MAP7D2, PNMA6A, CDKN3, CACNG8, ZC3H7B, PPHLN1, DNAAF2, CCDC177, DCLRE1A, ARHGEF25, RBP4, SLC29A2, EIF3L
Column: elife-70779-fig8-data2.xlsx-Raw_enrichment_results-Unnamed_440
Caption: of the adjusted p-value of each term. See also Figure 8—source data 1 and **Figure 8—source data 2**  Enrichment results of the genes in the consensus module (colored ‘turquoise’)

Genes (308): DUSP14, SHC2, SCARF2, FGD1, ZNF585A, PPP1CA, GGNBP2, ZNF630, HAPLN4, CACNB2, GUCY1A2, LYSMD4, DTX1, BAHD1, DNAJC24, ATCAY, CCDC91, HBE1, CD276, NUP50, ZNF563, PRPF40B, CCDC6, ORC6, C11orf71, CANT1, OTUD5, KLHL26, NUDT21, ARNT2, METTL1, OSBPL8, BAG5, PRKCB, SUCLA2, TPTE2, PALM, RSPO4, CACNG2, C12orf43, DSN1, RBM20, SYT15, AFF2, GLTPD2, GRIK4, KRT23, HS3ST2, CHRNA7, CORO2A, MIS18A, PLK5, MBOAT7, WDR13, ATP6V0C, SULT1A1, GCH1, YIPF2, TSPAN9, PPP2R5B, FXYD7, PDK2, HLCS, ZNF821, LONP1, SENP8, RIMBP2, SCN2B, PIGS, QTGAL, HCN4, CBX6, PNPLA5, PELI3, ZDHHC13, INSYN1, HSP90AA1, TOMM40, STMN3, NARS2, RFPL2, FJX1, DNAJC25, SLC35E4, EIF1AX, SARM1, CATSPERZ, ZNF521, PSCA, LRFN3, TASP1, POLR1G, SLC35F2, MPHOSPH8, FBXL15, PHOSPHO1, DRICH1, NUMBL, ZNF845, MAP3K10, CIC, MAPK8IP3, HS3ST3B1, EIF3L, CATSPERG, NALF2, ZNF233, AP1M1, NMT1, CACNG4, LGI1, ZNF512B, PRC1, FANCA, RTF1, C1QL3, RPH3AL, P4HA3, SLITRK1, GPR137C, RBP4, RPA1, TUBG1, PRMT5, EARS2, RBM11, URB1, NRIP2, AP5S1, DISP2, ZNF239, CLDN6, ABCA3, SLC16A8, CILP2, EVL, EIF2S1, ADARB1, DPH1, CCT8, LRRC55, PHKB, FHOD3, ACACA, SLC38A8, NECAB2, FOXK2, RUNDC3A, KCNS1, MFSD12, RASL10A, C2CD4C, HUNK, GRK3, KRT8, YPEL2, CIT, ZNF91, MFSD11, SHROOM2, PPP1R13B, GNB5, MDGA2, BTBD1, VCPKMT, CKMT1A, KIAA1549L, RAB12, GALC, PNMA6F, CAPRIN2, ITGA3, AP1S2, ST8SIA1, PLCB1, AFG3L2, ZNF546, CTR9, NCS1, CRABP1, AGAP2, UBR7, ESCO1, SCN4B, ZG16B, CCNDBP1, MZT1, SLC8A3, C11orf87, WDR44, ASB12, STN1, TEF, PRICKLE1, CAMKK2, CIPC, FANCM, DACH1, MESP2, CCNE1, FADS6, ZWINT, COQ6, NIN, SEZ6, BLTP3B, DEF8, THAP10, TMTC1, UPF3B, TRIM69, SREBF2, RHNO1, GDPGP1, CACNG7, INPP5F, SEPTIN5, DGKZ, ANKRD29, CAPN1, VAT1, BAAT, MLLT1, EFNB2, FAM117A, DUSP5, FANCF, ARCN1, L3MBTL1, GABRB3, NUP93, AKAP11, PRPS2, HES7, COL6A1, PGAP6, FAM174B, MAP2K5, HSPA8, CSNK1G2, UBE2R2, HRH3, THYN1, PDXK, MXRA7, CLCN5, ATRNL1, TOP6BL, FRAT2, ATP6V0D1, PSTK, UNC45A, CS, WASHC2C, GID8, COL5A1, HDHD2, NF1, ZFYVE1, VPS51, PHLDB3, ZNF324B, LONP2, SACK1G, ADNP, ACTN1, GOLGA2, ADRA2A, NMT2, TAC3, SNPH, WNT10B, ZNF830, BTBD2, FUT1, TRHDE, TRIM37, SLC25A23, FBXW9, FBXL20, LHX2, SYT15B, UNC13A, B9D1, HACD3, RTN3, TK1, CDON, ZNF286A, SERGEF, PDXDC1, EIF5AL1, ATF7IP2, ADRA1D, PTMS, HAS3, CABIN1, SIK2, TBC1D22A, PABIR2, ADAM21, TEDC1, UBE2I, PALM3, ASB6, CCDC88C, DAGLA, CHAF1B
Column: elife-70779-fig8-data2.xlsx-Raw_enrichment_results-Unnamed_441
Caption: of the adjusted p-value of each term. See also Figure 8—source data 1 and **Figure 8—source data 2**  Enrichment results of the genes in the consensus module (colored ‘turquoise’)

Genes (312): VAMP2, RNF34, GALNT16, GFRA1, MARCHF9, GDPGP1, MIP, JSRP1, HNRNPL, TIMP2, MLLT1, ZDHHC22, TRIP11, PDPK1, ARVCF, TDRD9, SPIRE2, DPP3, OLFM1, CADM1, ZNF213, DNAAF2, ARHGAP20, ADAM21, PSPN, RBM20, TENM4, FEN1, SLC12A6, HACD1, NPTN, ACBD4, CBLN1, MPHOSPH8, SMG8, ADAM20, CCR10, C10orf95, N4BP1, TAFA5, TTC9B, NRIP1, SVIP, LIN52, PCP4, CLMP, DDX6, CRB3, TBC1D3L, NEUROD2, KPNA3, NXPH3, KCNQ2, LGI1, MAP2K1, PRKCG, PROSER3, FBXO3, MDGA2, SGSM2, CCNF, BMERB1, DEGS2, ZNF575, RPUSD4, ATP23, FDXACB1, ENOX1, DHDH, TADA2A, CHRNA5, DHX40, MGAT5B, ALG12, JMJD6, MBTPS1, DESI1, PDK2, TMTC1, ESRRA, BBIP1, TSPAN9, UBE2D1, SPATA7, TMEM25, ANKRD29, UNC119, TNFRSF13C, SYS1, ZC4H2, CTCF, PRKACA, ACACA, FLYWCH1, AP3D1, ZNF682, MAP1S, MPZL3, TM6SF2, NUDT11, CPAP, TTC8, CD99L2, ZNF839, ABHD12B, TVP23A, CBX7, GNPTAB, SYAP1, TMEM74B, NIP7, OTUB2, CRTC1, PVALB, LTK, GRIPAP1, CCDC32, CACNG3, AGAP4, TSHZ3, MINK1, VSTM2L, CEMIP, ZNF285, WASHC2C, NEFH, MAP3K10, SKOR1, RHNO1, SKIDA1, NALF1, SLITRK5, TIAM1, MMP17, RIT2, ZNF681, MAST1, DNAJC5, ASPHD2, VPS33B, SLC23A2, CLCN4, CHRM4, B4GALNT1, ARG2, MZT1, EIF4G2, OSBP2, RTN4RL1, KLF5, SLC7A8, ITGA3, SIM2, ZNF875, PABPC1L2B, ZSCAN29, TNPO2, ZFTA, STOML1, ZNF774, MTCL1, SENP8, TACC2, TRUB2, DYRK1A, ST8SIA2, GABRA5, NIPA2, NAB2, PGM2L1, LY6K, DBNDD1, CACNG8, ACOT9, LIG3, PNPLA3, RACGAP1, CBX8, GABBR2, EEF2, IFNAR1, CERS3, CAMKK2, KLHL22, LIAT1, SNAP25, EPS15L1, PORCN, MOSPD1, TOX2, FAM171A2, TIMM29, HDIP1, PARP6, SEH1L, PCNT, FAM222B, XIAP, FAHD1, RAB40B, PUS7L, BAIAP3, ATXN7L3B, PANK2, CTIF, CAPRIN2, DDN, BAIAP2L2, PAFAH1B3, EARS2, CDCA5, UBFD1, P3H3, KCTD2, VTI1A, DDX54, PGS1, CLUL1, KCNJ12, SAMD10, SYNE4, FKBP1A, MADCAM1, PGAP4, CLPTM1, PNMA1, CYP2A6, ACAD8, CDKL1, TAF4B, FOSB, FHIP1B, SYN3, TBC1D10C, PSMD7, NBR1, TOR1A, LRRC37B, ATP2B3, RTN4RL2, LRRC4C, GATD3, ZNF324, SYNJ1, SFTPA2, KIF23, GNG10, PCBP3, RRP12, B9D1, KCNG1, CHST15, HMCN2, SLK, DENND5B, CDKN3, TIGD3, UBAP2, RCN1, SYT12, ZNF286A, CEP76, PSMD12, SORD, RNF112, KLF16, SAMD14, C2CD5, BICDL1, SCAI, PARP11, OGFOD1, QPCTL, SLC35G1, KREMEN2, LDHC, MAPK8, LRRC28, VPREB3, ZNHIT2, RAB11FIP3, MISP, TRO, TM6SF1, HSDL1, NELL1, ARL2BP, MACROD2, TTC39C, TBCEL, KRT18, LIN7A, PPP1R13B, KRT17, MN1, ELMOD1, RPUSD2, PCSK1N, FAM171A1, ZNF365, BOLA2, FBXO34, PIP5K1C, CABLES2, DDX10, LENG9, GPR162, MYO5A, TRAPPC2, CORO6, ZCCHC12, TTC19
Column: elife-70779-fig8-data2.xlsx-Raw_enrichment_results-Unnamed_442
Caption: of the adjusted p-value of each term. See also Figure 8—source data 1 and **Figure 8—source data 2**  Enrichment results of the genes in the consensus module (colored ‘turquoise’)

Genes (307): MAP3K9, ADAM20, IGFBP6, SOCS7, UBQLN2, ZKSCAN2, ARCN1, NETO2, ASB7, AMN, PSPC1, GALNT18, NUTM2B, TBCD, CA4, GRAMD1B, DZIP1, SLN, SNPH, SORL1, PABPC1L2A, MGAT5B, HUNK, HCCS, CX3CL1, MAGED4B, TTC19, PKNOX1, DCTN5, FBXO27, PPP1R3E, COMMD3, FLCN, THOC5, SHOC2, SAMD14, PANX2, GLB1L3, PFAS, PRMT8, GABRG3, RNMT, NR4A3, TADA2A, EIF2S3, ANKRD24, HEMK2, ASS1, RAD51, DENND5B, P2RX5, CYP2C8, LIN7B, PIM2, GPRIN2, FAM174B, ASPG, PPP1R37, GPR137C, ZG16B, CTSA, SPTY2D1, TCEA2, PCSK2, RPS6KA4, ASIC1, TTC9B, KPNA2, EGR2, PITPNM1, CHRNA3, TMEM117, ARPP19, CCKBR, NOS2, PGRMC1, SAMM50, SETBP1, SPRYD4, RTBDN, ZSCAN2, SPMIP5, ANKRD42, TUBA1B, UCHL3, ARMC7, MINDY3, CFAP410, INCENP, API5, FXYD2, HEATR3, HEXIM1, SPINDOC, SLC25A41, PDK2, TUBB4A, ADRA1D, RRP7A, UPB1, ARMH4, MC1R, DYM, DNASE1L1, ZNF569, XRCC1, ZWILCH, PGS1, RNF34, GID8, TFAM, DUSP14, IGF1, TSPAN9, RCCD1, LYSMD4, SLC37A4, CNTNAP1, DCLRE1A, ADAD2, SERP2, TMEM25, GCH1, HSDL1, CHP2, THEM6, ZNF774, KCNC2, NXPH4, SLC25A45, ANO5, NPIPB12, CCNE1, SRPRA, CLEC16A, EXOSC1, SLC27A4, CSNK1G2, INSYN1, TMEM184B, DNAJC28, TOM1, TFF3, WDR45, UBAP1, RHOT1, CCND2, GNG7, KREMEN2, TEDC2, OAT, ZNF229, GDPD1, NLRP2, UGCG, KLHDC2, CLIP3, SLC47A1, NR2E3, GRK2, SLC9A6, FITM2, LRRC28, GABRQ, ERCC6, DDX24, AR, TDRD9, SMARCA4, KCNN1, RPAP1, HSPA5, PIGQ, ATP9A, SLC25A42, PPFIA2, CELF6, MEI1, KCNA4, TUBGCP5, PLPPR3, SLC16A7, SIRPB1, SYNGR1, BBIP1, PSMC1, LIG4, SIK2, CYP27B1, TLNRD1, NTHL1, ABCC1, SLC35E1, PRR19, LIN52, YJEFN3, DOC2B, ALG12, CBX4, TERF2, ZBTB45, KCTD1, GCHFR, TTC39C, KLF5, CANT1, RDH11, KRAS, KDM2B, NF1, SYNDIG1L, ANKRD27, COL6A1, CAPN1, DLK1, CAPRIN1, TBC1D25, ATP8A2, UBFD1, ATL1, ZNF682, DLEU7, C17orf107, TDP1, TMEM121B, CHRDL2, ISLR2, SLC35G1, AMN1, SLC68A1, CARMIL2, CALR, LPIN2, LILRB5, KCNJ4, SIRT4, GNB3, PLEKHA1, ZW10, MATK, KIRREL2, SLC39A9, JSRP1, TCP11L1, CBLN1, RITA1, LGMN, KLHL10, SEH1L, TUBGCP4, DMWD, HIPK4, TTI1, RNF20, ISM1, AFG2B, USP20, RAD51D, FLOT2, VPS51, PPP1R9B, DUOX2, RTN2, HCN2, HLCS, UNKL, RBBP7, SOHLH1, ADGRL1, GSTO2, CYP2A7, TMEM63C, ZDHHC24, PARP6, SLC7A4, ARHGAP20, HPS4, EEF1A2, DBNDD1, CACNG8, TANGO2, ZNF263, DUSP3, ADAT1, PGAP3, ULK1, MEIOC, GEMIN4, DPH1, STAM, CBX8, TRMT6, RNF112, AMBRA1, KCTD17, PKMYT1, YPEL4, SPOP, CRB3, DCAF12L2, EIF4ENIF1, LPCAT4, P3H3, ZNF675, XBP1, GLRA2, RALBP1
Column: elife-70779-fig8-data2.xlsx-Raw_enrichment_results-Unnamed_443
Caption: of the adjusted p-value of each term. See also Figure 8—source data 1 and **Figure 8—source data 2**  Enrichment results of the genes in the consensus module (colored ‘turquoise’)

Genes (311): MBOAT7, RASL10A, C19orf73, VSTM2B, ZFP64, MAST1, MAPK8IP3, PSMD3, VAT1L, NKX1-2, OTUD5, HSD17B12, UBXN6, STMN3, SUSD1, OGDHL, SSTR3, HS3ST4, TOX3, PARD6A, GJD2, SHF, BCAS3, ZNF529, SKA3, ZNF570, ATG13, TRIB3, SOCS7, SYT15, C15orf61, TM2D3, CLDN6, RMI2, MGAT3, RTL1, GPR107, GART, PLPPR2, PDHX, ISLR2, SLC6A15, VCPKMT, TMEM191C, RPGRIP1L, CSTF3, TIGD7, UBASH3B, MYO5B, CCDC188, GGA3, FKBP1A, NRXN2, ASB7, C17orf75, APBB1, CDKL5, FXYD6, CABYR, SMARCD1, PPP1R9B, PACSIN2, AKAP8, LRRC37B, ZFR2, CLP1, CIAPIN1, LMO7, LYNX1, SCN3B, SMARCA1, OPA3, FANCF, PUS1, LBHD1, NRBF2, OXGR1, SHANK3, GLS2, KCNT1, GNPNAT1, PLEKHD1, RHOV, LYSMD4, LRRC28, PPP4R4, PEX26, TUBB3, SORCS3, SUMO3, ARIH1, SPTBN4, PHYHIPL, EPOP, SGSM2, R3HDM2, ARL14EP, ADAD2, PCNT, CDKL1, PPM1H, RWDD2B, TSHZ3, PTPN5, ZNF335, SBF1, RCCD1, CDH2, PTER, PVR, TP53BP1, DYRK1A, AKAP10, SGSH, FBXO34, SLC22A17, PRMT8, DAAM1, RNASEH2B, ZDHHC15, CALM1, TTPAL, KCTD4, ANKRD13D, GID4, EPB41L3, ACTR1A, ZNF626, RANGRF, HSPA12A, LTBP2, MAPKAP1, NUTM2E, U2AF1, MAZ, RNF6, ARSG, SYNDIG1L, ENTREP2, GNB3, RASD2, B3GAT1, RASGRF1, PIK3R2, ZNF592, MCOLN1, SLC35A2, TIGD3, VPS39, NLE1, NAPG, MEAK7, CTSF, CELF6, NIN, ATP2A3, PITPNB, SGSM1, TDRD12, CBX6, PTGES3L, DLG2, USP5, ADCYAP1, MACROD2, CACNA1G, MSL3, RHOF, TMEM145, GAL, FAM156A, EXOC3L2, ARID3C, IRS2, BTBD2, PRC1, PLBD2, TM7SF3, NEU3, TIMP2, TTC9, EXOSC6, LIAT1, INVS, SEPTIN6, SENP8, PALM, B9D2, TMPRSS9, HYOU1, PTF1A, NACC1, CADM1, GCHFR, CAMTA2, ACLY, ITFG1, CLPTM1, CHRNA4, CBX4, NOMO3, UNC13C, DCTN5, ATP6AP1, CHP2, GLCE, SIK2, HEXIM2, RDH13, TUBB4A, LOC102724594, SPTAN1, CYP1A1, SKIDA1, PKMYT1, ADAM11, SAMD14, SLC35F2, TBC1D24, RBBP7, POLR2C, NDN, CENPV, AMN1, LDOC1, MAGIX, OPRL1, ADRA2A, GATC, XYLT2, SLC30A4, ZNF93, SHOC2, FDXACB1, RAB26, TMEM179, GRIN3A, ZNF519, PARVB, MARK2, MED26, FLYWCH1, CDS2, NGB, NCAN, TRUB1, FAM117A, MMS19, USP47, ST8SIA5, PRPH, SLC37A1, DDX6, STARD5, ZXDB, DIRAS1, PLD3, ARCN1, MPP3, CABP7, RBFOX3, PJA1, RDH12, SLC24A3, PLCB1, FOXRED1, CPLX3, PRKCB, BICD1, RGS6, CRB3, POLRMT, PDK3, YWHAH, AZU1, TCP10L, PSMC1, NT5DC3, DNAL4, NSDHL, KDM2B, PARP11, FAM24B, DOC2B, PTRH2, SEZ6, UCHL3, DUSP14, SYNE4, OSBPL8, TRMT61A, SREBF2, ZNHIT2, STK35, RMC1, METTL1, SLC47A1, MYG1, TLL2, RAB40C, EID2B, CYP2C8, SCYL1, MOAP1, NELL2, TIGAR, SLC5A3, IGFL4, SLC32A1, GLOD4, PRDM12
Column: elife-70779-fig8-data2.xlsx-Raw_enrichment_results-Unnamed_444
Caption: of the adjusted p-value of each term. See also Figure 8—source data 1 and **Figure 8—source data 2**  Enrichment results of the genes in the consensus module (colored ‘turquoise’)

Genes (306): PTGES3, USP10, SYTL2, PRRT2, SLC37A1, TAF4B, VPS18, INIP, EIF3C, MPP2, LMO7, RASGRP2, MAPK8IP2, SEMA6B, RHOT1, ANKRD29, SYNGR1, TTC7B, NCS1, GOLGA8H, PDXK, R3HDM4, UNC119, TPBGL, ATP6V0C, CSTPP1, KCNJ6, DNAJC5, RTN4R, SLC25A17, SLC38A1, CANT1, HIPK4, TRO, UBR7, LIAT1, DRD2, GSG1L, MPPE1, LY6E, VTI1A, EPS8L1, NHS, ANKRD27, KIAA1549L, LAMP5, PTPN20, RYR1, INHBE, PITPNM3, KITLG, SCRT2, TMEFF1, OSBP2, PARP6, CCT8, ABHD12B, GALNT9, CCND2, LENG9, EEF1A2, UBL4A, COG1, GALT, LMAN1L, GRIK5, GLT8D2, APPBP2, ENO2, PALM, TIRAP, SIRPA, PBX3, BBS4, ZNF213, AKAP10, PNMA3, UBE2L3, PDZD8, BAG5, CCDC87, WDR24, ACTR5, TM2D3, ATCAY, BCL7A, BMP4, STK26, CHP2, ARHGEF9, MBD1, FOXRED2, ACTN1, XBP1, GRK3, SCN4B, FARSA, ARHGEF7, PLCXD1, CYP1A1, ZER1, LTBP2, HPX, TESMIN, FLRT3, MPPED2, PPFIA3, PPP1R3F, ESCO1, THNSL1, AHSA1, SLC25A45, PHKB, PIM2, SLC26A11, DOP1B, CACNA1G, SPRING1, SPATS2, AP1B1, FMNL1, CABP1, RNF215, TUBA8, TOMM40, CDYL2, HCN4, CDK8, ZDHHC13, MAP2K5, WIZ, AREL1, ZNF385C, FAHD1, AP2B1, RHOF, AP1G2, TNFRSF13C, LPIN2, VPS11, SNN, HTR2A, IER2, COMMD3, CTXN2, GLOD4, DRG2, SNX32, IL17RA, C19orf12, ELFN2, GNAO1, MYBBP1A, TMEM38A, USP27X, RTL6, METTL2A, TNFSF9, THAP11, B4GALT6, SORCS1, LETMD1, LIPC, C10orf88, MSL1, PPP1R37, CPLX3, USP5, DKK3, CAPN1, CALCOCO1, SYNJ1, ELAVL3, ATP23, MARK4, PLD6, RAP2A, BMAL2, PIP4K2B, MYCBP2, ZNF430, ZPR1, DNM1L, SYT5, ZNF554, ALKBH6, LTBP4, CSTF2, SNRPN, RBM11, NTRK3, JKAMP, CA10, ZNF597, KCNK15, NRGN, RUNDC1, XYLT2, AP3D1, CBX8, ABRAXAS2, DLG3, CERS3, TUNAR, XK, PPP1CA, DOK5, ANKRD2, MISP, FGF9, USP22, DEF8, PSMD11, SVIP, CLEC4G, PKMYT1, ZNF106, MINAR1, GPATCH1, ARMH4, DPY19L2, ATL1, SFTPD, JHY, AFF2, IQSEC3, ZKSCAN2, CD82, DCAF4, KAT7, CLDN6, KIF23, CALM1, HAPLN4, MAP1A, INTS6, P2RX5, GIT1, PKNOX1, KATNB1, SYT1, TM9SF3, SMC2, DYRK1B, LYSMD4, EPOP, RNF113A, WFDC1, ATOH7, ZDHHC5, RCOR2, SFXN2, TTLL1, ACBD4, C1QL3, CAMSAP1, CES5A, CCDC177, HDHD2, TRMT6, MCOLN1, LRRN4CL, PDE4C, ZNF382, RHOV, SLC12A5, KCNA1, UPK2, PARG, PRC1, ADRA2A, DUT, PPP1R9B, PRPS2, MEGF8, TMEM200C, EXOSC2, ATRNL1, CCDC6, RNF157, SLC16A7, MRM3, DDX10, INSM1, PPP5C, RFPL2, SLC5A3, ZNF839, FJX1, TBC1D16, NOP56, ULK3, BICD1, MAP3K9, ST3GAL2, DMWD, MEX3B, CEP170B, ARHGDIG, CASKIN1, CBX7, TSLIG3B, NDEL1, SLX9, SV2B, PDHA1
Column: elife-70779-fig8-data2.xlsx-Raw_enrichment_results-Unnamed_445
Caption: of the adjusted p-value of each term. See also Figure 8—source data 1 and **Figure 8—source data 2**  Enrichment results of the genes in the consensus module (colored ‘turquoise’)

Genes (305): ZNF512B, CERS3, DTWD1, PTPRM, RTN1, MLST8, PDYN, PPP6R1, TIGAR, PTGIS, RAE1, CORO6, NUDT15, TXNDC11, OBI1, PTF1A, SEC14L6, CHAC1, KICS2, DNAJC24, C11orf87, NRIP1, SCARF2, RORA, ZNF653, ADARB1, CSRNP2, ZFP37, LDAF1, PHF24, U2AF1, TENM1, TM6SF2, TRIM3, MAP3K14, ZNF575, NUDT4, XYLT2, MORN4, NAPB, EPS15L1, NELL1, RASL10B, HYOU1, SLIT1, TIMM22, KCNA5, MISP, EIF4ENIF1, PDXP, MYH10, FBXL14, USP51, RGS6, WDR76, AS3MT, VSTM2B, NUMBL, SBK1, DYNLT3, KLHL35, AHNAK2, BSCL2, ANXA11, SYT5, ME3, FADS6, TBC1D10C, ZNF521, DKC1, RASGRP1, SCEL, TDRD12, MAP4K2, CCDC34, PTPRS, DCLRE1A, OTUB1, PIP4K2B, CA10, TEX29, SLC37A4, TLK2, FBXL16, ZNF365, FGD1, CACNA1G, HMCN2, CDK5R1, SEZ6L, AMIGO2, ACP2, ARHGDIG, CHRNA7, PKNOX2, SH3KBP1, PSTK, HS3ST4, ZNF57, ALKBH5, ARMCX5, MMP15, MBD2, TAFA2, RMC1, KCNJ12, PAK5, SLC17A7, MRM3, CORO2B, PRDM15, ZNF263, SIN3B, RASD2, KCNH4, GPR158, DET1, POLE, PRPSAP1, NIN, PNMA8A, NRXN3, ESRRB, RAD23A, KIAA0753, ENDOV, OTUD5, KIRREL3, CBX5, GALNT16, SSBP4, SLC25A16, LRRN4, RSPO4, TSPAN18, POLR3F, RBP5, AREL1, TTLL12, PLPPR1, ACR, CTIF, URB1, WASHC2A, SYT15B, GSE1, PVALB, ZNF574, CCNE1, ATP2A3, PIGQ, ULK3, ATP7B, NUDT21, RPP25, NIPSNAP3B, TMEM250, SLC8A3, KCNA1, TBC1D13, ENO2, FIBCD1, YPEL1, XPNPEP1, PNMA6A, SACS, KCNH3, TRAF3, ERCC2, CBX4, VPS53, USP27X, LY6H, CLPTM1, NMRK2, WASF3, HS6ST2, GATD3, PKNOX1, TTC7B, SLC12A1, TMEM121B, SCYL1, CARMIL3, C14orf132, B3GNT4, ARNT2, ST8SIA2, NOVA2, CDKN3, ZNF382, NLRP2, CPLX3, MYCBP2, PRKCB, PGAP6, BOLA2, KREMEN1, ASMTL, TIGD3, HCN4, TMEM25, GAREM1, HSPA8, CMIP, MARS1, CAPN12, MMP21, NPTN, COX11, ASXL3, LRRC57, UNC119B, KISS1R, DPAGT1, VTI1A, L3MBTL2, TOP6BL, THOC5, CDH2, SLC16A7, RNFT2, CAMSAP3, PLPPR3, HEXIM1, TXNRD1, PTPRA, SPTBN4, ZNF213, N4BP1, USP22, AMFR, PPP1R13B, EPB41L3, FXYD6, SEZ6L2, ZMYM3, ZNF567, C11orf68, LRRC4C, TRIM9, IFNAR1, PPP1R16B, RALGPS1, PDPK1, LRRC37B, CHAF1B, KLHL42, ARL4D, PIGS, SYNGR1, EDC4, DNM1L, TSPAN19, RIOX1, AMER1, BMAL1, LRP3, TMEM191B, USP10, VPS18, DACT1, CELF6, RIMS4, RAI2, STMN3, LRRC49, TLE6, YARS2, CACUL1, TRAPPC2, LASP1, PRIM1, MIEF1, JSRP1, UNC79, PRR36, ZW10, IFT38, NKPD1, SIM2, AFG3L2, LSM12, IDS, RAI1, ZFP91, RPS6KA5, EFL1, ALOX15, FBXO3, TCF20, IL34, RAPGEFL1, IPO5, MEIOB, IGHMBP2, SNURF, CACNA1A, HACD1, RHBDL3, PDK2, PSMC4, GFRA1, USP25, CERK
Column: elife-70779-fig8-data2.xlsx-Raw_enrichment_results-Unnamed_446
Caption: of the adjusted p-value of each term. See also Figure 8—source data 1 and **Figure 8—source data 2**  Enrichment results of the genes in the consensus module (colored ‘turquoise’)

Genes (311): GNG7, GLCE, GSG1L, ALG11, DENR, VPS33A, CFAP61, CFAP410, CPEB1, ASIC2, HEMK2, JAG2, C16orf95, MPP1, RCN1, GEMIN4, MLX, XPNPEP2, SEC16A, HLF, PRR36, PIGQ, SLC8A3, FOXRED2, CSNK2A2, MESP1, KIF5A, SYNJ1, IL11, PLCB4, KCTD17, ANO1, SYNDIG1, ZNF263, CCDC86, TRUB1, ZXDB, NUDT10, PNMA1, POLR2E, RBP5, MAPK8, DBNDD1, KCTD13, RRP1B, GCAT, TFE3, DNAJC5, RAB12, RTF1, MADD, LASP1, EGR2, CDKL5, MRPL42, GNS, RHOT1, SLC2A14, PLPP7, CRYM, DPF1, PLCXD1, TMEM200C, RDH13, GCH1, NF1, TLE6, GSKIP, NDFIP2, MPPED1, HPS4, GPR176, NUDT21, AZU1, PGAM5, ASAH2B, SLC35E1, ZSWIM4, AMN, RAB22A, LASP1NB, THAP10, GPR12, C17orf75, FNDC3A, MAP6, PGP, SYNGR3, SIK2, SIX4, GRM5, SOX1, TSHZ3, SNAP25, FERRY3, TAFA5, NCAM2, TMC2, PLPPR3, VAC14, DCLRE1A, EGLN2, TXNDC16, HNRNPL, CDHR1, GNRH2, FRAT1, DNAJC28, SLC37A1, CLTRN, SPMIP5, KCTD1, DNAJB5, TTC9, UBQLN2, MAP7D2, KCTD2, SLC25A17, HAUS2, TP53I11, TINCR, TDRD9, B4GALT5, CEP76, OCEL1, KITLG, SCYL1, ANKRD29, UBE2O, PTHLH, PITPNM1, RASL10A, SAMD14, DGCR6, PPM1F, CAPRIN1, ANO5, SEL1L, SLITRK5, NPIPB12, ADAM12, CACNG3, PGAP6, STK24, TBC1D16, TTC9C, ZNF546, BEX1, CEMIP, ZNF681, TVP23B, XRCC1, PPP5C, ZNF829, FBXO22, DYRK1A, CHAC1, U2AF1, SACK1D, DUSP3, METTL15, SLX4, KIAA0513, BTBD10, MINK1, PNMA8B, TLE5, SLC27A2, STXBP1, ASS1, TSPAN7, FMNL1, TOM1L2, HYOU1, NECAB2, SYT12, TIMM22, PI4K2A, TAL2, CPAP, DCAF4, ARCN1, MGAT3, INSYN1, KREMEN2, PPP6R1, ESRRB, KCNA5, GABRA5, LPCAT4, KLHL22, GPI, ESYT1, AFG2B, ZC3H7A, DPAGT1, NIPSNAP1, C19orf12, FAM219B, DDX21, LTBP4, TIGD7, OTUB2, GAREM1, SIM2, STT3A, CYB561, HRK, OBI1, GPC3, RAB40C, INPP5J, CFAP20, ELL, CRK, HERC1, EIF3A, DYM, STAM, GPR68, NOS2, GAD2, RACGAP1, FAM222B, DOLK, FAM174B, YARS2, G6PC3, NONO, ULK3, RANGAP1, ECSIT, PCBP3, SNAPC2, ARSL, C11orf71, NUDT14, POLR1G, ACE, EID3, PPP2R5B, POU6F1, LRRC28, API5, KRT17, TMEM63C, TPSB2, TUBA8, CRHR1, ARIH1, ATF5, TOM1L1, DHRS11, SNX32, YWHAB, DUT, TMEM106C, BLOC1S3, C2CD2L, WDR7, NPTX1, EIF1AD, CD99L2, VAMP1, BSPRY, GAS7, CLMP, UBE2G1, ESRP2, SMNDC1, CNNM2, FLRT1, LRP3, PKP2, ASB7, NPTN, TAFA2, TMEM74B, NOL4, RRP7A, ZNF174, ARFIP2, ASAH2, ZNF526, CHST15, SAMD10, SCN4B, CACNA1G, IER2, DAAM1, BAIAP2, CLEC4G, ZC4H2, CACNA1C, THNSL1, ABHD12B, LOC122526780, PNMA6F, OGFOD1, PPM1H, CPNE6, TAC3, PYCR3, CBLN1, SPPL3, ASXL3, YWHAH, SULT1A2, ZBTB7A, BAAT, PPP1R37
Column: elife-70779-fig8-data2.xlsx-Raw_enrichment_results-Unnamed_447
Caption: of the adjusted p-value of each term. See also Figure 8—source data 1 and **Figure 8—source data 2**  Enrichment results of the genes in the consensus module (colored ‘turquoise’)

Genes (306): BABAM1, TMEM179, PANX1, MRM1, ZNF540, LAMP5, TRAP1, MAP2K4, SULT4A1, ATRNL1, HEATR3, NTHL1, OPRL1, CCDC91, KCNA4, NDFIP2, COPB1, IFFO1, ADARB1, ABCB9, PALM3, RPS6KA3, PABIR2, EIF5, GLOD4, NDUFA9, UBE2S, GABRG3, NUDT4, PJA1, IRF2BPL, ZNF280B, PRDM11, ZNF830, EXOC3L2, AP3B2, LRRC28, GABPB1, CA10, GINS3, PRRT2, CSNK1G1, RHBDL3, SACK1G, CAMKK2, CDH2, VSTM2B, KCNS1, SMPD3, JPT1, DUSP5, KCNN4, TCP11L1, NOG, VCP, CDCA5, GRK2, GATD3, ISLR2, ZNF780B, ASMT, TRIM9, TMEM97, SLC2A3, EPS8L1, HROB, NLK, GPR158, RPP25, CST6, ZKSCAN2, NTN4, C11orf68, COL6A1, CABP7, ADSL, STS, DOC2B, TIMM10B, SNX32, KPNA3, ANKRD24, CCDC47, NRBF2, TM9SF2, PRDM15, HSPA12A, AP1S2, TGFBR3L, CALB2, POMT1, EEF2K, HINFP, C2CD2L, NOL4, GJD2, PRDM10, PKNOX1, MED26, DGCR6, GPC3, SULT1A1, RIOX1, SYT16, AVPI1, PLXDC1, CCNE1, HDAC5, CSTF2T, TOM1, TMPRSS6, ARHGEF25, RWDD2B, UBE2I, SLC41A2, RHBDL1, HAP1, CCSER2, ST8SIA3, PGAP4, SMARCD1, GPI, CD276, NAPB, HLCS, ANKRD27, TIGD7, QPCTL, ASXL3, LYSMD4, PDHA1, ZP1, SAFB, EIF4ENIF1, GID4, VAMP1, L3MBTL2, ZNF597, SULT1A2, TMEM266, GPR137C, TMEM25, ERCC6, SH2D3C, OAT, ATP1A3, USP12, PPP4R4, ZNF473, GALR3, COX11, KCTD17, GSK3A, ITPKA, CLSTN3, FAM219B, PVALEF, VRK1, SLC38A8, FAM161B, NEFH, TOP1, BTBD6, PKP2, ZC3H7B, OR2C1, SPINT2, REX1BD, NOP56, CALM3, FLOT2, GRAMD1B, VPS11, ZSWIM4, UBOX5, CACNB2, ADNP, PSMD11, MAP3K14, NGB, CSNK2A2, DIPK1B, IFNAR1, SEH1L, KISS1R, RALBP1, RPTOR, YEATS4, ATP8A2, XBP1, DCAF11, HYLS1, ARL17A, PTPA, PDXK, ALOX15, SENP8, MARK4, TMEM223, RNPS1, FLRT2, DIRAS1, FANCF, DGAT2, PPP1R9B, NHSL2, MESP2, VAPB, GSPT1, MCAT, TM2D3, KIF21A, APP, CELF5, DDX6, PRDM12, OGFOD1, TUBG2, CACNB1, KRTAP5-7, RINL, DOC2A, TTC39C, MED31, INA, CADM1, ENTPD6, ZFY, MED16, DENR, F7, CCDC88C, SGSH, ALG12, NUDT11, USP11, RAB9B, CHP1, SLC26A11, KIF23, LIPG, RAD23B, TLNRD1, BRSK1, SIPA1L1, GSE1, FBXW8, SNAPC2, SNPH, ATP2B3, MMD, CCDC120, NAB2, TASP1, SLC4A8, DCT, CYGB, SLC30A4, KIFBP, ZNF512B, PIGQ, DZIP1, NSDHL, AR, CX3CL1, GRK5, DGCR2, FKBP4, PDCD2L, NUMBL, FBXO31, GAL, ZNF618, HCN4, FDXACB1, RAB40C, GART, RNF41, ZXDB, COL2A1, CELF1, PDHX, SLC43A2, ANKLE2, TMEM62, MAP3K9, DPY19L2, ZNF441, P2RX6, CBARP, PTPRM, CAMTA2, EIF2AK4, INSYN2A, SUGT1, CTXN1, STIP1, SLC39A6, HSD17B12, RTN1, ANKRD26, ZNF623, SLC35F4, GNA11, PKMYT1, FRAT2
Column: elife-70779-fig8-data2.xlsx-Raw_enrichment_results-Unnamed_448
Caption: of the adjusted p-value of each term. See also Figure 8—source data 1 and **Figure 8—source data 2**  Enrichment results of the genes in the consensus module (colored ‘turquoise’)

Genes (306): TMTC1, CCT8, CORO7, HOMER2, ZFYVE27, RRP12, OR2C1, CAMKK1, XPOT, C17orf75, LCN15, TRIP11, WFDC2, FHOD3, INPP5F, NUP93, CCNDBP1, PDXK, IL11, SCAMP5, FXYD7, PTPRT, ZCCHC18, EFNA2, SNCG, TOX3, RASL11A, SYNDIG1, PCBP3, RPP25, ERCC2, ZNF574, CDIN1, CDIPT, KRTAP5-8, SHROOM2, ENDOV, PAK5, ASB6, TUNAR, ZFP3, ABITRAM, HS6ST3, LRRC37A3, PCNT, KCNK4, NXPH4, RAPGEF1, ZC3H7B, PNCK, DZIP1, DISP2, CD82, ATP9A, DPAGT1, KICS2, INSYN1, FJX1, MTHFD1, TESC, PTPRA, ARHGEF9, PEAK1, LRRC49, LOC102724594, SIPA1L3, TMEM59L, RNF112, FSD1, ACVR1B, MRTFA, ATP1A3, ZNF878, SAMD10, SMIM10L2A, COX10, TXNDC16, COQ6, CABYR, BAIAP3, WNT11, ZNF215, LONP1, SSTR3, RGS6, MPHOSPH8, SKIDA1, MYO5B, CNKSR2, ACACA, UNC13B, TESMIN, SLC2A13, FSCN2, DGCR2, DCT, CELF5, FBXO22, FBXO27, ANKRD13D, HROB, SYN1, HPRT1, RNF34, CRHR1, MBTPS2, NEDD4L, SLC37A1, CCR10, PCCA, MOV10L1, PJA1, BCL11B, GINS3, GAL3ST3, NSF, SLC26A11, PDZD8, DGKE, INSC, KLHL10, VPS51, DDX25, RPH3AL, VMA12, CERS3, GATD3, GAD2, SLC5A3, KIF21A, ARCN1, TMPRSS6, SHISA9, TSHZ3, JPH3, EXOSC2, VAPA, THOC5, NEFH, SYT13, ZNF780A, DMWD, ACOT4, HINFP, NKX1-2, SULT1A1, NPTN, MTRFR, CLDN6, SCN3B, TSGA10IP, DACT3, DYRK1A, EXOSC1, PIWIL4, SLX4, PIF1, ARMH4, C19orf12, B4GALT6, ASB7, TMEM38A, STRN4, UPK2, NOL4, MFSD11, CSDC2, MRPL42, IPO4, WDR74, CACNB1, XKR7, STAC2, IFFO1, CTXN1, SVIP, CNMD, MBTPS1, APLP2, PKD1, CLTCL1, RTL5, RPA1, FKBP1A, ZFP90, KISS1R, TOM1L1, MASTL, KBTBD4, ATOH7, RASD2, HLF, RNASEH2B, GGA3, FBXO31, GLTPD2, SIX4, PARP6, ZNF821, GNPNAT1, PIANP, ZNF174, ZNF556, KIF12, ARSL, NDUFAF5, ITFG2, C11orf68, RNF20, SYAP1, SLC16A8, HK1, NALF2, SBNO1, ASB8, PDCD11, NOG, ARHGDIA, PAFAH1B3, GFRA1, C12orf75, BCO2, TMEM132A, WDR45, UBE2L3, ASPDH, CATSPERG, DNAJC28, RNF6, ABHD8, PNPLA5, ZNF628, ST6GALNAC6, TTLL12, GNAS, AIRE, XYLT2, GSPT2, CRIP2, BAG5, CCDC157, BOLA2, GDPGP1, HUNK, ABCG4, TMED8, MEX3B, DRG2, LTK, KCNMB4, SYN3, ELAVL1, APBA2, KCNA1, RBM20, ZNF223, TMUB2, MAPK3, TMEM97, RAB40C, DKK1, CDH8, C17orf100, ADPRHL1, WDR24, ZNF707, RTF1, CIPC, ARHGDIG, OGDHL, PITPNM2, DHRS13, CTXN2, DMXL2, HS3ST4, ZPR1, CCNF, UPK1A, SPATA7, LETMD1, GH1, RNMT, CEP170B, SYT5, SIPA1L1, CIAPIN1, GNAZ, RAB12, CYP1A1, RAD51D, PTPRE, MARK4, CDK5R1, TDRD12, AMDHD1, CS, SLC2A14, ARL14EP, FBXO3, NECAP1, MRM3, FASTKD5, PRKACA, MAPRE2, MFSD12, POLR3E
Column: elife-70779-fig8-data2.xlsx-Raw_enrichment_results-Unnamed_449
Caption: of the adjusted p-value of each term. See also Figure 8—source data 1 and **Figure 8—source data 2**  Enrichment results of the genes in the consensus module (colored ‘turquoise’)

Paper: PMC9005191 (part 48 of 167)
